Paper: PMC12383807
Gene lists read by software from the paper's tables and supplementary files (Rummagene). Names were converted to human gene symbols, whatever the organism studied; row order is not kept.

Column: biomedicines-13-01841.nxml-Table_1-Protein_Short_Name_a
Genes (32): ADPGK, ALDH2, BCL2L15, CCL19, CCL21, CD28, CD40, CELF2, ERBB2, FCGR2A, FCGR3A, FCRL3, FLT3, H2AC25, H2AZ1, H2BC21, H2BC26, HAPLN4, ICOSLG, IFNGR2, IGSF11, IL6R, MFAP2, NFKBIE, OLFML3, PADI4, PAM, POLR2F, SPRED2, SUGP1, TNFAIP3, WASL
